Paper: PMC10265167
Source: Rummagene, which extracts columns of genes from supplementary tables. Genes are given as human symbols even where the study used another organism, and not in the table's order.

Column: CTM2-13-e1303-s008.xlsx-Supplementaly_Table13-Supplementary_information_Table_S13_Signature_genes_of_the_epithelial_cell_clusters
Caption: Supporting Information  Click here for additional data file
Genes (124): ACTA2, ADIRF, ANXA1, ANXA2, AQP3, AREG, BBLN, BGN, C19orf33, CA9, CALD1, CCND1, CCT2, CD24, CD74, CENPX, CKS1B, CLDN4, CNOT2, COL1A1, COL1A2, COL3A1, COL6A2, COXFA4L3, CRH, CRTAC1, CST1, CSTB, CTSE, CXCL1, CXCL2, CXCL8, DDIT4, DNAJB1, EMP1, FABP4, FABP5, FAM162A, FOS, FXYD3, GSTM3, H2AZ1, H4C3, HILPDA, HLA-A, HLA-B, HLA-DPA1, HLA-DPB1, HLA-DRA, HLA-DRB1, HMGB1, HMGB2, HMGN2, HPGD, HSP90AA1, HSPA1A, HSPA1B, HSPA5, HSPA6, HSPB1, IER3, IFI27, IFITM3, IGFBP7, IRS2, KRT13, KRT15, KRT17, KRT5, KRT6A, LCN15, LCN2, LDHA, LGALS1, LUM, LY6D, LYPD3, MDK, MGP, MSMB, MT1X, MT2A, MYL9, NDRG1, NDUFA3, OLFM4, PCLAF, PHLDA2, PLA2G2A, PLAC8, PLAUR, PPP1R15A, RAB3IP, RBBP6, RGS5, S100A13, S100A2, S100A9, SELENOM, SERPINB3, SERPINE2, SFN, SLC2A1, SLPI, SPARC, SPINK1, SPINK5, STMN1, SYT8, TAGLN, TIMP1, TK1, TM4SF1, TMEM141, TPM2, TRIM31, TUBA1B, TUBB, UBE2C, UPK3BL1, VIM, WFDC2, YEATS4, ZFAND2A

Column: CTM2-13-e1303-s015.xlsx-Sheet1-Supplementary_information_Table_S14_The_characteristic_of_Multiplex_fluorescence
Caption: and IFNG (Novus, USA). The incubation temperature, time and dilution are listed in Table **S14**  Supporting Information  Click here for additional data file
Genes (5): CD200, CD4, GAS6, IFNG, PECAM1

Column: CTM2-13-e1303-s007.xlsx-Supplementaly_Table11-Supplementary_information_Table_S11_Siganature_genes_of_the_endothelial_cell_subcluster
Caption: distinct gene expression patterns were identified in the dataset (Figure 3H; Figure S4F; Table **S11**)  Supporting Information  Click here for additional data file
Genes (144): ACKR1, ACTA2, ADAMTS1, ADIRF, AKAP12, ANGPT2, AQP3, ARL15, BCL2A1, BGN, C11orf96, C19orf33, CALD1, CCL14, CCL2, CCL21, CD74, CEBPB, CEBPD, CKS1B, CLDN4, CLU, COL15A1, COL1A2, COL3A1, COL4A1, COL4A2, COXFA4L2, CRIP1, CRISPLD2, CSF3, CXCL8, DEPP1, DUSP1, DUT, EFEMP1, EFNB2, ELF3, ENG, ENPP2, ESM1, FABP4, FABP5, FBLN5, FCGR3B, FLT1, FN1, FTH1, FTL, FXYD3, G0S2, GJA4, GSN, GYPC, H2AZ1, H2AZ2, H4C3, HEY1, HLA-DPA1, HLA-DPB1, HLA-DRA, HLA-DRB1, HMGB1, HMGB2, HMGN2, HSPA1A, HSPA6, HSPB1, HSPG2, HTRA1, ICAM1, ICAM2, IFI6, IGFBP3, IGFBP7, IL6, INSR, KCTD12, KRT13, KRT17, KRT18, KRT19, KRT7, KRT8, LGALS1, LITAF, LST1, LYVE1, MARCKS, MMRN1, MT1E, MT2A, MYL9, NAMPT, NCOA7, NFKBIA, NHERF2, NNMT, NPC2, NUCKS1, PCLAF, PDPN, PERP, PHLDA2, PLPP1, PLVAP, PODXL, PRCP, PROX1, PTTG1, RGCC, RGS2, RGS5, RHOB, S100A11, S100A2, S100A4, S100A8, S100A9, S100P, SAT1, SELE, SFN, SOD2, SOD3, SOX18, SPARC, SRGN, SRP14, STMN1, TACSTD2, TAGLN, TFF3, TFPI, TIMP1, TK1, TNFRSF6B, TPM1, TPM2, TUBA1B, TUBB, TYROBP, UBE2C, VWA1

Column: CTM2-13-e1303-s009.xlsx-Supplementaly_Table3-Supplementary_information_Table_S3_Signature_genes_of_CD4_T_cell_clusters
Caption: Tex1 and CD4 Tex2 subclusters, confirming their exhausted states (Figure 1D; Figure S1F; Table **S3**)  Supporting Information  Click here for additional data file
Genes (157): AHNAK, ALOX5AP, ANXA1, APOBEC3G, BATF, BST2, CARD16, CCL4, CCL4L2, CCL5, CCR7, CD2, CD27, CD52, CD63, CD69, CD7, CD74, COTL1, CREM, CST7, CTLA4, CTSC, CTSW, CXCL13, CXCR4, CXCR6, DEK, DNAJA1, DNAJB1, DUSP1, DUSP2, DUSP4, DUT, EEF1A1, EEF1B2, EEF1G, EIF2AK2, EIF3E, EMP3, EPSTI1, FABP5, FGFBP2, FKBP5, FOS, FOSB, FOXP3, GAPDH, GIMAP7, GNLY, GSTP1, GZMA, GZMB, GZMH, GZMK, H2AZ1, H2AZ2, H4C3, HCST, HLA-C, HLA-DPA1, HLA-DPB1, HLA-DRB1, HMGB1, HMGB2, HMGN2, HOPX, HSP90AA1, HSPA1A, HSPA1B, ICA1, ID2, IFI44L, IFI6, IFIT1, IFIT3, IFITM1, IFNG, IL2RA, IL32, IL7R, IRF7, ISG15, ISG20, ITM2A, ITM2C, JUN, JUNB, KLF2, KLF6, KLRB1, KLRD1, LDHB, LEF1, LGALS1, LTB, LY6E, MAF, MKI67, MT2A, MX1, MX2, MYL12A, NACA, NKG7, NMB, NOSIP, NR3C1, OAS1, PABPC1, PASK, PCLAF, PCNA, PDCD1, PLAAT4, PMAIP1, PPP1CC, PPP1R15A, PRF1, RBPJ, RGCC, RGS1, RNF19A, RRM2, RSAD2, S100A10, S100A11, S100A4, S100A6, SAMSN1, SAT1, SELL, SH2D1A, SH3BGRL3, SRGN, STAT1, STMN1, TCF7, TIGIT, TNFAIP3, TNFRSF18, TNFRSF1B, TNFRSF4, TOMM7, TPI1, TPT1, TSHZ2, TUBA1B, TUBB, TXNIP, TYMS, TYROBP, UBE2C, VIM, XAF1, ZFP36, ZFP36L2
